Paper: PMC7002637
Source: Rummagene, which extracts columns of genes from supplementary tables. Genes are given as human symbols even where the study used another organism, and not in the table's order.

Column: 10616_2019_Article_360.nxml--Gene
Caption: the expression of all the genes under study except for IL-4, IL-10, IL-15, IL-17, IL-**2**  Gene expression in MDCK cellsGAPDHHPRT1ACTBB2MIL-1βIL-2IL-4IL-5IL-6IL-8IL-10IL-12IL-15IL-16IL-17IL-18IL-23IL-27TNF-αIFN-γTLR1TLR2TLR3TLR4TLR5TLR7TLR8TLR9TLR10p53CD14MD2Myd88NF-kB/p65STAT-5aiNOSCD44CXCR4RAD51PTENErbB2
Genes (28): ACTB B2M CD14 CD44 CXCR4 GAPDH HPRT1 IL10 IL15 IL17A IL18 IL2 IL27 IL4 IL5 IL6 LY96 PTEN RAD51 TLR1 TLR10 TLR2 TLR3 TLR4 TLR5 TLR7 TLR8 TLR9
